Source: Rummagene, which extracts columns of genes from supplementary tables. Genes are given as human symbols even where the study used another organism, and not in the table's order.

Genes (72): ATP2A2, ATP5PD, BCAM, BCL2L2-PABPN1, CALR, CD24, CDC20, CKS2, CLDN3, CLDN4, COL1A1, COL6A2, COX7B, CP, CRABP2, DEFB1, ELF3, ENO1, FOLR1, FXYD3, GRINA, GSTP1, H1-2, H2AC19, H2AX, H2BC12L, HMGA1, HSPG2, IFI27, IFI6, IGFBP2, INAVA, INS-IGF2, ISG15, JUNB, KDELR1, KLK6, KLK8, LCN2, LSM4, LYPD1, MDK, MECOM, MMP11, MMP7, MUC1, NOTCH3, NT5DC2, PEA15, PFN1, PKM, PPDPF, PRMT1, PRSS8, RHOB, RPL37A, RPS7, S100A11, S100A13, S100A2, S100A6, SCGB2A1, SLC39A4, SLC52A2, SOX17, SOX9, TAGLN, UBE2C, UQCRQ, WFDC2, YWHAE, ZNF593
Column: aging-14-203905-s002.xlsx-GSE26712_UP-Supplementary_Table_1_The_upregulated_genes_and_downregulated_genes_in_the_two_GEO_datasets
Caption: genes down-regulated. Meanwhile, there were 493 up-regulated genes and 599 down-regulated genes in GSE18520 (**Supplementary Table 1**)

Genes (224): ABCA8, ACSL1, ADAM9, ADAMTS3, ADGRG6, ADH1B, ADH5, ALDH1A1, AMIGO2, ANK3, ANOS1, ANXA3, ANXA8L1, AOX1, AQP9, ARAP2, ARHGAP44, ARHGAP6, ARMCX1, ATF1, ATMIN, ATP10D, ATP8A1, ATXN1, BAMBI, BCHE, BICC1, BNC1, BTAF1, CALB2, CAST, CAV1, CAV2, CFH, CFHR1, CFI, CHGB, CHMP2B, CHMP5, CHRDL1, CIRBP, CLDN15, CLEC4M, CLIC5, CLK1, CPE, CPVL, CREBL2, CSGALNACT1, DAPK1, DCN, DCUN1D4, DDX17, DIRAS3, DLG5, DMD, DOCK4, DPYD, DPYSL2, DSC3, DSE, ECM2, EFEMP1, EFHC1, EPCIP, EPS15, EZR, FAM13B, FEZ2, FGF13, FGF9, FLRT3, FRMD4B, FRY, FZD7, GALC, GALNT12, GAS1, GATA6, GCA, GCOM1, GFPT2, GHR, GJA1, GLS, GNG11, GPM6A, GPR137B, GPRASP1, GREB1, GSAP, GSDME, HAS1, HBA2, HBB, HBG2, HEG1, HNRNPD, HOXC6, HP, HPR, HSD17B11, ID4, IGFBP6, IL6ST, ISOC1, ITGAM, KAT2B, KDR, KLF4, LAMA4, LAMB1, LGALS2, LGALS8, LHX2, LIPA, LUC7L3, LXN, MAF, MAP3K8, MARCO, ME1, MEF2C, MEIS2, MET, MNDA, N4BP2L2, NAP1L3, NELL2, NKX3-1, NOAZFP, NPY1R, NR2F1, NR2F2, NSG1, NT5C1B-RDH14, OGN, OLFML1, PAXBP1, PCDH9, PCOLCE2, PDE8B, PDGFC, PDGFD, PDPN, PDZD2, PEG3, PGRMC2, PHACTR2, PKD2, PLCB1, PLCE1, PLIN2, PLPP1, PLSCR4, PNISR, PNRC2, PODXL, PREPL, PRG4, PRKAR1A, PRKAR2B, PRNP, PROCR, PROS1, PSD3, PTGER4, PTGIS, PTPRC, PURA, QKI, RAP2C, RARRES1, RBM25, RECK, REEP1, RGS4, RHOT1, RNASE4, RSRP1, RTN1, S100PBP, SARAF, SCG5, SEL1L3, SEMA3C, SEMA5A, SERPINB9, SFRP1, SLC39A8, SLC46A3, SLC4A4, SMARCA2, SNCAIP, SNX7, SOBP, SPOCK1, STK26, SULF1, TCEAL2, TCF21, TFPI2, TJP2, TLE4, TMEM255A, TMT1A, TMX4, TOB1, TPD52L1, TRPC1, TSPAN13, TSPAN8, TSPYL1, UFSP2, UPK3B, VPS13C, WNT2B, WNT5A, WSB1, WT1, ZBTB20, ZDHHC17, ZFPM2, ZNF45
Column: aging-14-203905-s002.xlsx-GSE26712_DOWN-Gene_symbol
Caption: genes down-regulated. Meanwhile, there were 493 up-regulated genes and 599 down-regulated genes in GSE18520 (**Supplementary Table 1**)

Genes (420): ABTB3, ACACB, ACSM5, ADPRHL1, ADRB3, AFF2, AFTPH, AGPAT1, AIF1L, AK7, AK8, ALDH3B2, ANKH, AP1S2, APBB2, APPL1, ARHGEF12, ARHGEF15, ARHGEF2, ARL10, ARMC3, ASB13, ASRGL1, ASXL2, ATP4A, AURKB, AUTS2, BACE1, BACE2, BBOX1, BCAP29, BCL9L, BEST1, BIRC6, BLACAT1, BMERB1, BTBD8, BUB1, BUB1B, C10orf90, C12orf56, C20orf203, C9orf85, CACNB4, CALML4, CALN1, CAPSL, CARD14, CASR, CBS, CCDC177, CCDC198, CCNB1, CCNB2, CCT8L2, CD1A, CD24, CDC20, CDCA5, CDCA7, CDH6, CDK1, CELF1, CELF3, CENPF, CENPK, CENPO, CENPU, CEP55, CEP85L, CGAS, CHTOP, CKS2, CLDN10, CLDN23, CLDN3, CLDN4, CLK2, CLPB, CLSTN2, CLUH, CLXN, CNBD1, CNOT11, CNPY4, CP, CPSF2, CRABP2, CRADD, CTAG1A, CTCFL, CUBN, CUX1, CYP1B1, CYTH2, CYYR1, DCAF12L1, DCDC2, DCHS2, DDN, DDX17, DDX20, DEFB1, DIRAS2, DIS3L2, DKK1, DLGAP5, DMAC2, DPH5, DTL, E2F1, E2F8, ECT2, EHF, EIF4G1, ELF3, ELL, ELL2, ELL3, EML4, EPB41L5, EPCAM, EPHX4, ERICH3, ESCO2, ESM1, EYA2, FAM107A, FAM163A, FBLIM1, FCMR, FILIP1, FOLR1, FOXF2, FOXM1, FOXQ1, FRMPD3, FTSJ3, FUT3, FXR2, FXYD3, FZD10, G6PC1, GABRB3, GATAD2B, GHRHR, GLDC, GLP1R, GMNC, GOLGA7B, GOT2, GPM6B, GPRIN3, GREM1, GRHL2, GRIK3, GSN, GTF2A1L, H1-2, H2AC8, H3-3A, HCN3, HIF3A, HMGA1, HMGB1, HMGB3, HMGCS2, HS3ST2, IDI1, IDO1, IGF2BP3, IKBKE, INAVA, INHBB, IRF6, JHY, KCNH2, KDM8, KIAA0040, KIAA1217, KIF11, KIF14, KIF15, KIF20A, KIF4A, KIZ, KLF12, KLHL14, KLK6, KLK8, LAMB4, LATS2, LCN2, LILRA4, LIMS4, LIX1, LOC102724197, LONRF3, LPAR3, LPIN1, LRCH4, LRRC18, LRRC71, LYNX1, LYPD1, LYPD3, LYPD6B, LZTS2, LZTS3, MAGEA11, MAGEF1, MAGI1, MAL, MALL, MAP3K12, MAS1, MAT1A, MCM10, MCM2, MDM2, MECOM, MELK, MEOX1, MINK1, MIP, MIS18BP1, MKS1, MLX, MMP24, MMP7, MON1B, MPZL2, MRPL34, MTFR2, MTHFD2, MUC1, MXD3, MYB, MYH14, MYORG, NADSYN1, NCAPG, NDOR1, NDUFA7, NDUFB11, NDUFV1, NEK2, NEK4, NELFCD, NES, NOD2, NOG, NOL4L, NOTCH1, NR2F6, NRGN, NRTN, NRXN1, NT5C2, NUSAP1, OR51B2, PAK1, PAK3, PAK4, PAX8, PAX9, PBK, PCDH7, PCLAF, PDCL2, PDE3A, PFKP, PGD, PGP, PHAF1, PHETA2, PLA2G2E, PLCB1, PLEKHB1, PLEKHS1, PML, PMP2, PNPLA3, POR, PPIL2, PPM1F, PRAME, PRC1, PREX2, PRKG2, PRR11, PRSS2, PSAT1, PTH2R, PTPRB, PTX3, PUM2, RAD51AP1, RALYL, RANBP1, RANBP10, RAPGEF3, RASL11A, RBM8A, RGS1, RHOF, RNASET2, RNF187, RNF32, RNF34, RRM2, RRP12, RTBDN, RTKN2, RTP3, S100A1, S100A13, S100A14, S100A2, SACK1D, SCGB1D1, SCGB1D2, SCGB2A1, SCGB2B2, SETD5, SGSM1, SH3BP5L, SH3YL1, SHBG, SIM1, SLC26A7, SLC2A1, SLC2A13, SLC35F6, SLC39A1, SLC4A11, SLC4A2, SLC52A2, SLC5A1, SLC6A12, SMAP1, SMDT1, SMG9, SMIM22, SMR3B, SMURF1, SOD3, SORD, SOX17, SOX9, SPG21, SPIB, SPIRE2, SPRR4, SPRY1, SPTAN1, SSBP3, SST, ST3GAL4, ST6GALNAC1, STON2, STS, SULT1C2, SUSD2, SUSD4, SYNE2, SYNPO2L, SYT7, TBX20, TCIM, TDO2, TEPSIN, TFAP2A, TIGD4, TIMELESS, TMEM139, TMEM174, TMEM212, TMEM214, TMEM234, TMEM67, TMTC1, TNNT3, TNS4, TOP2A, TOR1AIP2, TPH2, TRADD, TRIP13, TSPO2, TTC39A, TTK, U2SURP, UBA1, UBE2C, UBE2D1, UBQLN4, UGT2B28, VAMP4, VGLL1, VPS37D, VPS52, VWA3A, WDR26, WDR72, WFDC2, YEATS2, ZHX2, ZMYM3, ZNF154, ZNF253, ZNF302, ZNF474, ZNF492, ZNF503, ZNF551, ZNF611, ZNF614, ZNF628, ZNF783
Column: aging-14-203905-s002.xlsx-GSE18520_UP-Gene_symbol
Caption: genes down-regulated. Meanwhile, there were 493 up-regulated genes and 599 down-regulated genes in GSE18520 (**Supplementary Table 1**)

Genes (527): AADACL2, AASS, ABCA5, ABCA8, ABCB1, ABI3BP, ADAMTS3, ADGRA2, ADGRD1, ADGRF4, ADH1B, ADH1C, ADIPOQ, ADRA1A, AGTR1, AKAP12, AKAP13, AKAP14, AKT3, ALDH1A1, ALKAL2, ALPK1, ANK1, ANKHD1, ANKRD29, ANKS1B, ANTXR2, ANXA1, ANXA8L1, AOX1, APC, AQP9, ARHGAP18, ARHGAP23, ARHGAP6, ARHGEF6, ARHGEF7, ARMCX4, ARRDC4, ARX, ATP10D, ATP5MF-PTCD1, ATRNL1, AXL, B3GALT2, BAMBI, BCAR3, BCHE, BDH2, BEX1, BIVM, BNC1, BRD10, BTD, BTG4, C1S, C5AR1, C6orf120, C7, C8orf88, CADPS2, CALB2, CALCRL, CAV1, CAVIN2, CBLN4, CCAR1, CCDC60, CCDC80, CCL18, CCND2, CD300A, CD99L2, CDK17, CDON, CEP68, CEP70, CFC1B, CFH, CFHR1, CFHR2, CFI, CFLAR, CHD9, CHGA, CHGB, CHRDL1, CLDN11, CLDN15, CLEC12A, CLEC4M, CLMP, CLTC, CNN1, CNOT7, CNPY1, CNR1, CNTN1, CNTN4, COL14A1, COL21A1, COL3A1, CPA1, CPB1, CPEB4, CPED1, CREBRF, CSGALNACT1, CXCL6, CYBB, CYP2U1, CYP39A1, CYS1, DAZ4, DCLK1, DCN, DDR2, DENND5B, DHRS9, DIMT1, DIRAS3, DLGAP2, DMD, DOCK11, DOCK5, DPP10, DPP6, DPT, DPYD, DRP2, DSC3, DSCAML1, DSE, DSG4, DST, DTNA, DTWD1, ECM2, EFCAB14, EFEMP1, EFNA5, EHD1, EIF1, EIF5A2, EMC1, EMP3, ENTPD3, EOGT, ERN1, EZR, FABP4, FAM13C, FANCD2, FBXO22, FCAMR, FCER1G, FCN1, FGF1, FGF13, FGF9, FITM1, FLRT3, FOXL2, FRA10AC1, FRAS1, FYB2, GABRB2, GADL1, GAL3ST2, GAREM1, GAS1, GATA4, GATA5, GATA6, GATM, GDF11, GDPD5, GFPT2, GHR, GIPC2, GNG2, GOLGA6L2, GOPC, GPD1, GPM6A, GPR34, GPR85, GPRASP1, GRB10, GREM2, GRIA4, GSDME, GTF2H5, GYPE, HAS1, HAUS2, HBA2, HBB, HBD, HBG2, HCFC2, HCN2, HDAC9, HELQ, HFE, HHIP, HLF, HMGA2, HNRNPA1, HPGD, HPSE, HSD17B2, HSD17B6, ID3, IFT25, IGFBP6, IL18, IL26, ILDR2, INMT, IRAK3, IREB2, ITGA1, ITLN1, ITM2A, JUNB, KCNT2, KDM4B, KDR, KLF2, KLF4, KLF9, KLHDC1, KMO, KNG1, KRT6A, LAMA4, LARP4B, LARP7, LDB3, LGALS2, LGALS8, LHX2, LHX9, LIMA1, LLGL2, LMBRD1, LRP1B, LRP2, LRRFIP1, LSAMP, LY75-CD302, LYVE1, MAF, MAN1C1, MAP3K8, MARCO, MARK3, MAX, MBD1, MCC, MCTP2, MDFIC, ME1, MEAK7, MED13, MEDAG, MEIS2, MEOX2, MGARP, MGP, MICU3, MITF, MMAA, MMP21, MMP28, MNDA, MORF4L2, MOV10L1, MRPS27, MRTFB, MS4A4A, MSRB3, MTLN, MTURN, MTUS1, MYEF2, MYO5B, NALCN, NALF1, NAP1L2, NAP1L3, NBEA, NBR1, NCOA7, NDN, NDUFB1, NEFH, NEGR1, NELL2, NFIX, NKAIN2, NKX3-1, NLGN4X, NPFF, NPY1R, NR2F1, NR3C1, NRG1, NRK, NRXN3, NT5E, NUDC, NUDT12, NUP153, NUP54, NXPH2, OGFOD1, OGN, OGT, OLFM2, OLFML1, OMD, OSR1, OTUD1, PABPC1L, PABPC5, PARVA, PCDH17, PCDH9, PCOLCE2, PCSK5, PDE7A, PDE8B, PDGFB, PDGFD, PDS5B, PDZD2, PEG3, PEX5L, PGM2L1, PGM5, PGR, PHACTR1, PHC3, PHF21A, PID1, PITPNC1, PKD2, PKHD1L1, PLCE1, PLEKHH2, PLIN5, PLXNA4, PMP22, POLR3G, PPM1K, PPP2CA, PPP2R2C, PRDM5, PRG4, PRKAR2B, PROCR, PROS1, PRRX1, PRSS35, PTGDR, PTGER3, PTHLH, PTPN13, PTPN14, PTPRZ1, PWWP3B, RAB11FIP3, RAB18, RAB27B, RADX, RANBP3, RAPGEF2, RAPH1, RARRES1, RASIP1, RASSF3, RBFOX2, RBL1, RBMS3, REEP1, RERG, RETREG1, RETSAT, RGS4, RIMS1, RNASE4, RNF128, RNF2, RPL36A, RSPO1, RTN1, RUBCNL, RUNX1T1, RYR2, S100A10, S100A8, SBSPON, SCD5, SCN7A, SDR16C5, SEMA5A, SERF1B, SERTM1, SFRP1, SFRP2, SFXN3, SHISA3, SHOX2, SIGLEC11, SKIC3, SKIC8, SLC12A4, SLC16A4, SLC17A8, SLC25A27, SLC25A37, SLC26A4, SLC29A2, SLC30A4, SLC35G3, SLC41A2, SLC4A4, SLC6A15, SLC6A19, SLIT2, SMOC2, SMPD3, SNCA, SNCAIP, SNX13, SNX14, SOBP, SORBS2, SPIN3, SPOCK1, SRGAP2C, ST8SIA1, STAR, STAT5B, STK26, SVEP1, SYNE3, SYNPO2, SYT1, SYT4, SYTL3, TAFA4, TBC1D2, TBX18, TBX3, TCEAL2, TCEAL7, TCF21, TCP11L2, TDRP, TEF, TFG, TFPI, TFPI2, THBD, TLR4, TMEM106A, TMEM116, TMEM150C, TMEM200A, TMEM255A, TMEM37, TMEM43, TMEM98, TMT1A, TNFRSF8, TRAF1, TRAF3IP2, TRIM2, TRIP11, TRMT61A, TRPC1, TRPM7, TSPAN8, TTC12, TVP23A, UBAP1L, UBE2D3, UBE2NL, UBR4, UFSP2, UGGT2, UPK3B, UPK3BL1, VAPA, VEPH1, VGLL3, VPS26A, VPS35L, VSIR, VSTM4, VTI1A, VWC2, WDR17, WNT16, WNT2B, WNT5A, WSB1, XPO6, ZBTB44, ZBTB8B, ZC3H3, ZFAND5, ZFPM2, ZNF207, ZNF226, ZNF440, ZNF471, ZNF546, ZNF577, ZNF709, ZNF747, ZNF763, ZNF80, ZNF844
Column: aging-14-203905-s002.xlsx-GSE18520_DOWN-Gene_symbol
Caption: genes down-regulated. Meanwhile, there were 493 up-regulated genes and 599 down-regulated genes in GSE18520 (**Supplementary Table 1**)

Paper: PMC8908935
